Paper: PMC5547990
Source: Rummagene, which extracts columns of genes from supplementary tables. Genes are given as human symbols even where the study used another organism, and not in the table's order.

Column: mmr-16-03-2547.nxml--Unnamed_3
Caption: allowed for the identification of differentially expressed mRNAs that are essential for tumor angiogenesis (**Table III**)  Genes essential for the regulation of angiogenesis in different histological grades of endometrial adenocarcinomaSymbolENGEDIL3NRP2SEMA3BSEMA3F–TEKVEGF CSEMA5AHOXA5
Genes (8): SEMA3B, EDIL3, NRP2, TEK, SEMA3F, SEMA5A, HOXA5, ENG
